Paper: PMC10734534
Source: Rummagene, which extracts columns of genes from supplementary tables. Genes are given as human symbols even where the study used another organism, and not in the table's order.

Column: msystems.00904-23.nxml--Transcription_factor
Caption: genes associated with a type I interferon response (e.g., IFI6, IFITM2, IFITM3, and HLA-A/C) (**Table S4**)  msystems.00904-23-s0005.xlsxList of differentially expressed genes  Click here for additional data file
Genes (25): ATF3 BACH1 CDX2 CEBPA CEBPB EGR1 ESR2 FOXA1 FOXA2 JUN JUND KLF5 MITF MYB NANOG RARG RXRA SALL4 SMAD3 SMAD4 SOX2 SOX9 STAT3 TP53 WT1

Column: msystems.00904-23-s0004.xlsx-Literature_ChIP-seq-Transcription_Factor
Genes (164): AHR AR ARNT ATF3 BACH1 BCL11B BCL6 CDX2 CEBPA CEBPB CEBPD CLOCK CREB1 CREM CRX CTCF CUX1 DACH1 DLX4 DMRT1 E2F1 E2F4 E2F7 E4F1 EGR1 ELF1 ELF5 ELK1 ELK3 EOMES ERG ESR1 ESR2 ESRRB ETS1 ETS2 ETV2 FLI1 FOXA1 FOXA2 FOXM1 FOXO1 FOXO3 FOXP1 FOXP2 FOXP3 GABPA GATA1 GATA2 GATA3 GATA4 GATA6 GBX2 GFI1B GLI1 GRHL2 HIF1A HNF4A HOXA2 HOXB4 HOXB7 HOXC9 HOXD13 HSF1 IKZF1 IRF1 IRF8 JUN JUND KDM5B KLF1 KLF2 KLF4 KLF5 LYL1 MECOM MEF2A MEIS1 MITF MNX1 MTF2 MYB MYBL1 MYBL2 MYC MYCN NANOG NEUROD2 NFE2L2 NFIB NR0B1 NR1H3 NR1I2 NR3C1 NR4A2 OLIG2 PAX6 PBX1 PDX1 POU3F1 POU3F2 POU5F1 PPARD PPARG PRDM14 PRDM16 PRDM5 RARA RARB RARG RBPJ RELA REST RUNX1 RUNX2 RXRA SALL1 SALL4 SETDB1 SMAD1 SMAD3 SMAD4 SOX11 SOX17 SOX2 SOX9 SPI1 SREBF1 SREBF2 SRF SRY STAT1 STAT3 STAT4 STAT5A STAT6 TAL1 TBP TBX3 TBX5 TCF21 TCF3 TCF4 TCF7 TCF7L2 TEAD4 TET1 TFAP2A TFAP2C TFEB THAP11 THRA TP53 TP63 VDR WT1 YY1 ZFP42 ZFX ZIC3 ZNF217 ZNF263 ZNF274 ZNF652

Column: msystems.00904-23-s0005.xlsx-Sheet1-Symbol
Genes (392): ABL2 ACP1 ACTB ACTG1 ACTN4 AGPAT2 AHCY AKR1A1 ALKBH7 ANKRD12 ANXA1 AP1S1 AP2M1 APRT ARF1 ARGLU1 ARHGDIA ARHGDIB ARHGEF35 ARL6IP4 ARLN ATP2A2 ATP5F1D ATP5F1E ATP5IF1 ATP5MC1 ATP5ME ATP5MF ATP5MG ATP5MJ ATP5MK ATP5PF ATP5PO ATP6V0B ATP6V1F AURKAIP1 AVPI1 BAD BAX BBLN BCL7C BIRC5 BOD1L1 BRMS1 C19orf53 CA2 CALR CAPG CAPN1 CAPZA1 CARHSP1 CASP3 CBR1 CCDC85B CCN1 CCT2 CD9 CDC42EP1 CDK12 CDK2AP2 CDKN2A CEBPB CFL1 CHLSN CIB1 CKB CLTB CNIH4 CNN2 CNPY2 COL17A1 COPE COPS9 COX17 COX4I1 COX6A1 COX6C COX7A2 COX7B COX7C COXFA4 CPNE1 CRB3 CREB3 CST3 CSTB CTSD CYC1 CYP1B1 DAD1 DLGAP5 DNAJB1 DNAJB2 DSC2 DSC3 EIF3G EIF3H ELOF1 ELOVL5 EMC7 ENO1 ETHE1 F3 FAT1 FGD6 FIS1 FKBP1A FKBP8 FLNA FOCAD FSCN1 FTH1 FTL GET3 GNA15 GNB1 GNB2 GOLGA8A GPX3 GPX4 GRB2 GRN GSTO1 GTF2I H2AJ H2AX H2AZ2 H3-3A HAX1 HCFC1R1 HDAC2 HDGF HIGD2A HLA-A HLA-C HMGA1 HMGN1 HMGN2 HNRNPA2B1 HNRNPDL HNRNPR HNRNPU HOMER3 HSPB1 ID1 ID3 IFI6 IFITM2 IFITM3 ILF3 IRF2 ISG20 JUP KDELR1 KRT17 KRT19 KRT5 KRT6A KRT7 KRT8 LAD1 LAMA5 LAMB3 LAMTOR1 LDHA LDHB LGALS3 LGALS3BP LMAN2 LRATD2 LSM3 LSM4 LSM7 LSR LTAP1 LY6E MAL2 MARK2 MBD2 MDH2 MDK MICOS10 MIEN1 MINDY2 MLF2 MORF4L2 MRPL27 MRPL4 MRPS12 MRPS18C MT-ATP6 MT-CO1 MT-CO2 MT-CYB MT-ND1 MT-ND6 MTCH1 MYH9 MYL12A MYL12B MYL6 MZT2B NDUFA1 NDUFA13 NDUFA6 NDUFB2 NDUFS5 NDUFV2 NHERF1 NIBAN2 NINJ1 NME4 NMU NONO NOP10 NRP2 OAZ1 OCIAD2 OFD1 OPTN OST4 OSTF1 P4HB PABPC4 PAFAH1B3 PARP1 PCBP2 PDAP1 PDCD5 PDLIM1 PDLIM4 PDLIM7 PERP PET100 PFDN5 PFN1 PFN2 PGAM1 PGLS PHB2 PHF14 PHLDA3 PIN4 PKM PLEC PLP2 POLR2E POLR2L POMP POP7 PPDPF PPIA PPIB PPP4C PRDX5 PRDX6 PRELID1 PRPF40A PSENEN PSMA3 PSMA4 PSMB1 PSME2 PTPRK PYGB RAB25 RABAC1 RACK1 RAD23A RALY RAP1B RBMX RBX1 RHOC RHOD RIGI RPL10 RPL10A RPL13 RPL18 RPL26 RPL29 RPL3 RPL34 RPL36AL RPL39 RPL4 RPL5 RPL7A RPL8 RPL9 RPLP1 RPS10 RPS17 RPS19BP1 RPS2 RPS26 RPS6 RPS7 RPS8 RPS9 RRAS S100A10 S100A16 SAR1A SCAND1 SEC62 SELENOH SELENOM SEM1 SEMA3A SERF2 SERINC2 SH3KBP1 SH3RF1 SIVA1 SLC25A39 SLC31A2 SLC7A5 SMARCD1 SNCG SNRPB SNRPD1 SNRPE SNRPF SNRPG SNU13 SNX3 SON SPTBN1 SRP14 SRSF11 SRSF6 SSB SSU72 STAU1 SUMO2 TAGLN2 TAP1 TARDBP TAX1BP3 TBC1D2 TCF25 TECR TGFA TGFBI TIMM8B TINAGL1 TLE5 TMA7 TMEM258 TMEM54 TNFRSF12A TOMM22 TPM1 TPM2 TPT1 TRAM1 TRAPPC1 TRAPPC2B TRIM22 TRIM25 TRIM29 TRIP6 TRIT1 TROAP TSPO TUBB TUFM TXN TXNDC17 TXNIP TXNL4A UBE2D2 UBE2S UBXN4 UQCR10 UQCRB UQCRQ VAPA VASP VDAC1 WASF2 WDR83OS WTAP XAF1 YDJC YWHAZ ZDHHC12 ZFAND5 ZNF121 ZYX

Column: msystems.00904-23-s0003.xlsx-Sheet1-Symbol
Genes (935): A2ML1 A4GALT AADAT AARS1 ABCC3 ABCD1 ABCG1 ABHD17C ABLIM1 ABTB3 ACAD8 ACE2 ACLY ACP2 ACSL1 ACSL5 ACY1 ADAM28 ADAMTS9 ADAMTSL1 ADAR ADARB1 ADCY4 ADCY6 AGPAT3 AHNAK AHNAK2 AIM2 AJAP1 AKR1C2 AKR1C3 ALDH3A1 ALDH3B2 ALDOC ANGPTL4 ANKRD10 ANKRD9 ANKUB1 ANPEP ANXA10 AOX1 APOBEC3A APOL1 APOL2 APOL3 APOL4 APOL6 ARFGEF3 ARHGAP39 ARHGEF9 ARL14 ARNT2 ARRDC3 ART3 ASB2 ATP10A ATP2B1 ATP2C2 ATXN1L B2M B3GALNT1 B3GALNT2 B3GNT7 B4GALT5 BARX1 BATF2 BCAM BCAS4 BCL2A1 BCL2L11 BCL3 BET1 BIK BIRC3 BLNK BMERB1 BNIPL BST2 BTG3 BTN3A1 BTN3A2 BTN3A3 C12orf75 C1GALT1C1 C1QTNF1 C1R C1RL C1S C2CD2 C3AR1 C4orf33 C9 CA8 CALML3 CALML5 CARD6 CASP1 CASP10 CASP14 CASP7 CBLB CBR3 CBS CCDC24 CCDC88A CCL20 CCL28 CCND3 CCSER1 CD164 CD177 CD1D CD200 CD274 CD40 CD47 CD58 CD69 CD74 CDC42EP4 CDC42EP5 CDC50B CDIN1 CDIP1 CEBPD CEP19 CERK CFAP126 CFAP251 CFAP263 CFH CFI CGAS CGN CHN1 CIMAP1B CISD1 CKB CLCF1 CLDN16 CLDN23 CLDN7 CLEC7A CLGN CLIC3 CLIC5 CLN5 CLSPN CLXN CMPK2 CMTM6 CNFN CNOT8 CNP CNTN1 CNTRL COBL COL12A1 COL5A1 CORO7-PAM16 COXFA4L3 CP CPA4 CPNE2 CRACDL CREB3 CREG2 CRIM1 CRTC1 CSF1 CSF2 CSF3 CSGALNACT1 CSPG4 CST3 CTIF CTNNAL1 CTSL CTSO CTSS CUEDC1 CX3CL1 CXCL10 CXCL11 CXCL16 CXCL2 CXCL3 CXCL5 CXCL8 CXorf49 CYGB CYP3A5 CYREN DAP3 DAPK3 DDO DDRGK1 DDX60 DDX60L DENND3 DEPP1 DGKG DHCR7 DHRS3 DHX58 DLK2 DLX5 DMBT1 DNAJA1 DNAJC15 DPP4 DPP9 DPYSL2 DSC3 DTNB DTX2 DTX3L DUSP1 DUSP10 DUSP18 DUSP22 DYNC2H1 DYNLT1 DYRK2 EDAR EDN1 EDNRA EEF2 EEIG1 EFHD2 EFNA1 EGFL7 EHD2 EIF2AK2 EIF4E3 ELF3 EMC10 ENO2 ENPP4 ENTPD3 EPCAM EPPK1 EPRS1 EPSTI1 ERAP2 ERF ERGIC1 ERICH3 ESR1 ETS2 ETV4 ETV5 ETV6 ETV7 EVI5 EVPL EVPLL EXT1 F3 FAM111A FAM162A FAM177B FAM86B1 FAP FAS FASN FBLN2 FBN2 FBXL7 FBXO39 FBXO6 FEN1 FGFR3 FGFRL1 FHDC1 FKBP1B FLG FLRT2 FMNL1 FOXC1 FSBP FUCA2 FUT2 FZD5 GALNT12 GAS6 GBP1 GBP2 GBP3 GBP4 GBP5 GBP6 GCA GCLC GCNT3 GDA GDF11 GFPT1 GJA4 GJB6 GLA GLB1L3 GLIPR1 GLRX GMPR GNG11 GOLM1 GOPC GPCPD1 GPNMB GPR132 GPR141 GPR143 GPR157 GPR160 GPR85 GPR87 GPX2 GRAMD1B GRAMD2B GRK5 GSDMD GSTA4 GSTO2 H4C14 HAPLN3 HCAR1 HCAR2 HCAR3 HCLS1 HELZ2 HERC5 HERC6 HERPUD1 HES4 HEXD HFE HLA-A HLA-B HLA-C HLA-E HLA-F HNF1B HNF4G HOXA7 HOXA9 HOXD10 HOXD9 HR HRCT1 HRH1 HS1BP3 HS3ST3B1 HSD11B1 HSH2D HTATIP2 HYOU1 IARS1 ICAM1 IDO1 IFFO2 IFI16 IFI27 IFI30 IFI35 IFI44 IFI44L IFI6 IFIH1 IFIT1 IFIT2 IFIT3 IFIT5 IFITM1 IFITM2 IFNAR2 IFNGR1 IFNK IGF2 IGFBP3 IGFBP4 IGSF8 IKBKE IL15RA IL1B IL1R1 IL1R2 IL23A IL24 IL32 IL33 IL36G IL4I1 IL6 IL7R INPP1 IQGAP1 IRAK2 IRAK3 IRF1 IRF7 IRF9 ISG15 ISG20 ITGB4 ITM2B IVL JMJD7-PLA2G4B JUN KANK1 KANK3 KCNAB1 KCNK3 KCNK5 KCNMB4 KCNN4 KCNQ5 KCTD11 KCTD15 KCTD17 KCTD7 KDM1B KIAA1217 KIAA1549 KIAA1755 KIAA2013 KIF21A KIF26B KRT13 KRT14 KRT15 KRT16 KRT23 KRT5 KRT6C KRT7 KRTAP2-3 KYNU LAMP3 LAP3 LARS1 LASP1 LAYN LBH LCN2 LGALS3BP LGALS8 LGALS9 LGMN LGR4 LIF LIPA LIPC LMO2 LRP10 LRP6 LSS LTB LY6D LY6E LYN LYSMD2 MACC1 MACROD2 MAGI1 MAML2 MAN2A1 MAP1A MAP1B MAP2K6 MAP3K8 MAPK13 MAPKAPK3 MARVELD2 MASTL MB21D2 MCUB MDFIC MDK MDM2 ME1 MED24 MFAP2 MFSD2A MGAT4A MGLL MIA2 MIB1 MICAL1 MICB MLKL MMP13 MMP28 MN1 MOCOS MOV10 MPDU1 MPP7 MPZL2 MRPL17 MRPL27 MRPL49 MSX1 MT1X MUC1 MUC13 MUC16 MUC20 MVB12A MVD MX1 MX2 MYD88 MYEOV MYO1C MYO5A MYO5C NANS NAP1L1 NBPF1 NBPF20 NECTIN2 NECTIN3 NEURL3 NFE2L3 NFIC NFIL3 NFKBIA NFKBIZ NHERF1 NHERF2 NINJ1 NIPAL4 NKX3-1 NLRC5 NLRP3 NMI NOCT NOPCHAP1 NOS1 NOSIP NOTCH3 NSG1 NSMF NT5C3A NT5DC3 NTM NUMBL OAS1 OAS2 OAS3 OASL OBSCN ODC1 OGFR OLFML2A OSBPL6 OVOL2 P4HA1 PACSIN3 PADI3 PAIP2B PAK3 PARP10 PARP12 PARP14 PARP4 PARP9 PATL2 PAX8 PCBP4 PCDH1 PCK2 PCNX2 PCSK9 PCYT1B PCYT2 PDCD1LG2 PDLIM4 PDLIM7 PDZD2 PDZK1IP1 PEAR1 PELI2 PER3 PFKFB2 PGBD5 PGF PHACTR1 PHF10 PHF11 PHF7 PHGDH PHKA2 PHTF2 PIGR PIK3C2B PIM3 PITPNM3 PKD1 PKP1 PLAAT4 PLAUR PLEKHA4 PLEKHG7 PLOD2 PLPP2 PLSCR1 PLSCR4 PML PNPT1 POLR2K POSTN PPFIA4 PPIC PPIF PPM1F PPP1R3B PRAC2 PRAG1 PRELID2 PRICKLE4 PRKAG2 PRKAR2A PROS1 PROSER2 PRR11 PRR13 PRSS22 PRSS23 PRSS54 PRXL2A PSAT1 PSMA3 PSMA6 PSMB10 PSMB8 PSMB9 PSME1 PSME2 PSORS1C1 PTAFR PTGES PTN PTPN21 PTPRJ PTPRM PTPRN2 PTPRS PTPRZ1 PTTG1IP PYCR1 PYGB PYGL PYGO1 RAB11FIP4 RAB19 RAB20 RAB5IF RABL2B RACK1 RADX RAP1GAP2 RAPGEFL1 RASGRF2 RASGRP3 RASSF10 RBM43 RBM47 RBX1 RCAN1 RCSD1 RFLNB RFX2 RGS17 RHOB RHOF RHPN1 RHPN2 RIGI RIMS2 RIOX2 RNASEL RNASET2 RND3 RNF122 RNF125 RNF128 RNF213 RNF31 RNF44 RP1L1 RSAD2 RTKN RTN4RL1 RTP4 RUNX3 RXFP1 S100A13 S1PR5 SAA1 SAA2 SAA2-SAA4 SALL1 SAMD9 SAMD9L SAMHD1 SASH1 SAT1 SBNO2 SBSN SCARB2 SCD SCD5 SCG5 SCN9A SCNN1A SCO2 SDF2 SDSL SECTM1 SEMA3A SEMA3B SEMA4D SEMA6A SEPTIN4 SEPTIN5 SERPINB1 SERPINB13 SERPINB3 SERPINB9 SERPINE2 SERPING1 SFTA2 SGK1 SGPP2 SH3PXD2A SH3RF3 SHC4 SHFL SHISA2 SHISA5 SHMT2 SIK1 SIPA1L1 SIRPB2 SIX1 SLC12A7 SLC15A1 SLC15A3 SLC16A2 SLC16A3 SLC18B1 SLC1A4 SLC1A5 SLC25A28 SLC27A3 SLC29A4 SLC2A12 SLC2A5 SLC30A4-AS1 SLC37A1 SLC39A8 SLC41A2 SLC6A14 SLC6A15 SLC7A1 SLC7A11 SLC7A2 SLC7A8 SLFN12 SLPI SMIM24 SMOC1 SNRPA SNTA1 SNX29 SNX30 SOBP SOCS3 SOD2 SOWAHB SP100 SP110 SP140 SP140L SPA17 SPAG4 SPARC SPATS2L SPEG SPHK1 SPIRE1 SPMIP2 SPOCD1 SPON2 SPRR1A SPSB1 SPTBN2 SQOR SRGN ST14 ST3GAL1 ST3GAL6 STAC STARD3NL STARD5 STAT1 STAT2 STAT5A STC1 STING1 STOM STOML1 STRA8 STS STXBP1 STYK1 SULT1E1 SUSD3 SUSD6 SYT15 TACSTD2 TAF13 TAP1 TAPBP TAPBPL TCIRG1 TCN2 TDRD7 TDRKH TENM2 TENM3 TENT5A TFPI2 TGFA THBD THBS2 THEMIS2 THSD1 THSD4 TIMP2 TIMP3 TINAGL1 TLDC2 TLE3 TLR2 TLR3 TLR4 TMEM169 TMEM171 TMEM181 TMEM229B TMEM59 TMEM62 TMEM63C TMEM79 TMEM91 TMPRSS2 TMPRSS4 TMTC1 TNF TNFAIP2 TNFAIP3 TNFRSF14 TNFRSF21 TNFRSF6B TNFSF10 TNFSF13 TNIP1 TNRC6C TP53INP2 TPST1 TRAF4 TRANK1 TREM1 TREX1 TRIB2 TRIM14 TRIM21 TRIM22 TRIM29 TRIM5 TRIM69 TRPV2 TSC22D3 TSPAN1 TSPAN3 TTPAL TULP3 TXNIP TXNRD3 TYMP UBA7 UBE2F UBE2L6 ULBP2 UNC93B1 USP18 USP43 VAMP8 VIPR1 VLDLR VMP1 VNN1 VPS26B VTCN1 WASF3 WDR31 WDR86 WFDC2 WFS1 WNK1 WNT10A XAF1 XPOT XYLB XYLT1 YARS1 ZBP1 ZC3H12A ZC3HAV1 ZCCHC14 ZDHHC14 ZFP69B ZNF107 ZNF114 ZNF135 ZNF219 ZNF275 ZNF385D ZNFX1 ZNRF2 ZPLD1 ZSWIM4

Column: msystems.00904-23-s0003.xlsx-Sheet1-ENSEMBL
Genes (925): A2ML1 A4GALT AADAT AARS1 ABCC3 ABCD1 ABCG1 ABHD17C ABLIM1 ABTB3 ACAD8 ACE2 ACLY ACP2 ACSL1 ACSL5 ACY1 ADAM28 ADAMTS9 ADAMTSL1 ADAR ADARB1 ADCY4 ADCY6 AGPAT3 AHNAK AHNAK2 AIM2 AJAP1 AKR1C2 AKR1C3 ALDH3A1 ALDH3B2 ALDOC ANGPTL4 ANKRD10 ANKRD9 ANKUB1 ANPEP ANXA10 AOX1 APOBEC3A APOL1 APOL2 APOL3 APOL4 APOL6 ARFGEF3 ARHGAP39 ARHGEF9 ARL14 ARNT2 ARRDC3 ART3 ASB2 ATP10A ATP2B1 ATP2C2 ATXN1L B2M B3GALNT1 B3GALNT2 B3GNT7 B4GALT5 BARX1 BATF2 BCAM BCAS4 BCL2A1 BCL2L11 BCL3 BET1 BIK BIRC3 BLNK BMERB1 BNIPL BST2 BTG3 BTN3A1 BTN3A2 BTN3A3 C12orf75 C1GALT1C1 C1QTNF1 C1R C1RL C1S C2CD2 C3AR1 C4orf33 C9 CA8 CALML3 CALML5 CARD6 CASP1 CASP10 CASP14 CASP7 CBLB CBR3 CBS CCDC24 CCDC88A CCL20 CCL28 CCN3 CCND3 CCSER1 CD164 CD177 CD1D CD200 CD274 CD40 CD47 CD58 CD69 CD74 CDC42EP4 CDC42EP5 CDC50B CDIN1 CDIP1 CEBPD CEP19 CERK CFAP126 CFAP251 CFAP263 CFB CFH CFI CGAS CGN CHN1 CIMAP1B CISD1 CKB CLCF1 CLDN16 CLDN23 CLDN7 CLEC7A CLGN CLIC3 CLIC5 CLN5 CLSPN CLXN CMPK2 CMTM6 CNFN CNOT8 CNP CNTN1 CNTRL COBL COL12A1 COL5A1 CORO7-PAM16 COXFA4L3 CP CPA4 CPNE2 CRACDL CREB3 CREG2 CRIM1 CRTC1 CSF1 CSF2 CSF3 CSGALNACT1 CSPG4 CST3 CTIF CTNNAL1 CTSL CTSO CTSS CUEDC1 CX3CL1 CXCL10 CXCL11 CXCL16 CXCL2 CXCL3 CXCL5 CXCL8 CXorf49 CYGB CYP3A5 CYREN DAP3 DAPK3 DDO DDRGK1 DDX60 DDX60L DENND3 DEPP1 DGKG DHCR7 DHRS3 DHX58 DLK2 DLX5 DMBT1 DNAJA1 DNAJC15 DPP4 DPP9 DPYSL2 DSC3 DTNB DTX2 DTX3L DUSP1 DUSP10 DUSP18 DUSP22 DYNC2H1 DYNLT1 DYRK2 EDAR EDN1 EDNRA EEF2 EEIG1 EFHD2 EFNA1 EGFL7 EHD2 EIF2AK2 EIF4E3 ELF3 EMC10 ENO2 ENPP4 ENTPD3 EPCAM EPRS1 EPSTI1 ERAP2 ERF ERGIC1 ERICH3 ESR1 ETS2 ETV4 ETV5 ETV6 ETV7 EVI5 EVPL EVPLL EXT1 F3 FAM111A FAM162A FAM177B FAM86B1 FAP FAS FASN FBLN2 FBN2 FBXL7 FBXO39 FBXO6 FEN1 FGFR3 FGFRL1 FHDC1 FKBP1B FLG FLRT2 FMNL1 FOXC1 FSBP FUCA2 FUT2 FZD5 GALNT12 GAS6 GBP1 GBP2 GBP3 GBP4 GBP5 GBP6 GCA GCLC GCNT3 GDA GDF11 GFPT1 GJA4 GJB6 GLA GLB1L3 GLIPR1 GLRX GMPR GNG11 GOLM1 GOPC GPCPD1 GPNMB GPR132 GPR141 GPR143 GPR157 GPR160 GPR85 GPR87 GPX2 GRAMD1B GRAMD2B GRK5 GSDMD GSTA4 GSTO2 HAPLN3 HCAR1 HCAR2 HCAR3 HCLS1 HELZ2 HERC5 HERC6 HERPUD1 HES4 HEXD HLA-A HLA-B HLA-C HLA-E HLA-F HNF4G HOXA7 HOXA9 HOXD10 HOXD9 HR HRCT1 HRH1 HS1BP3 HS3ST3B1 HSD11B1 HSH2D HTATIP2 HYOU1 IARS1 ICAM1 IDO1 IFFO2 IFI16 IFI27 IFI30 IFI35 IFI44 IFI44L IFI6 IFIH1 IFIT1 IFIT2 IFIT3 IFIT5 IFITM1 IFITM2 IFNAR2 IFNGR1 IFNK IGF2 IGFBP3 IGFBP4 IGSF8 IL15RA IL1B IL1R1 IL1R2 IL23A IL24 IL32 IL33 IL36G IL4I1 IL6 IL7R INPP1 IQGAP1 IRAK2 IRAK3 IRF1 IRF7 IRF9 ISG15 ISG20 ITGB3 ITGB4 ITM2B IVL JMJD7-PLA2G4B JUN KANK1 KANK3 KCNAB1 KCNK3 KCNK5 KCNMB4 KCNN4 KCNQ5 KCTD11 KCTD15 KCTD17 KCTD7 KDM1B KIAA1217 KIAA1549 KIAA1755 KIAA2013 KIF21A KIF26B KRT13 KRT14 KRT15 KRT16 KRT23 KRT5 KRT6C KRT7 KRTAP2-3 KYNU LAMP3 LAP3 LARS1 LASP1 LAYN LBH LCN2 LGALS3BP LGALS8 LGALS9 LGMN LGR4 LIF LIPA LIPC LMO2 LRP10 LRP6 LSS LTB LY6D LY6E LYN LYSMD2 MACC1 MACROD2 MAGI1 MAML2 MAN2A1 MAP1A MAP1B MAP2K6 MAP3K8 MAPK13 MAPKAPK3 MARVELD2 MASTL MB21D2 MCUB MDFIC MDK MDM2 ME1 MED24 MFAP2 MFSD2A MGAT4A MGLL MIA2 MIB1 MICAL1 MICB MLKL MMP13 MN1 MOCOS MOV10 MPDU1 MPP7 MPZL2 MRPL17 MRPL27 MRPL49 MSX1 MT1X MUC1 MUC13 MUC16 MUC20 MVB12A MVD MX1 MX2 MYD88 MYEOV MYO1C MYO5A MYO5C NANS NAP1L1 NBPF1 NECTIN2 NECTIN3 NEURL3 NFE2L3 NFIC NFIL3 NFKBIA NFKBIZ NHERF1 NHERF2 NINJ1 NIPAL4 NKX3-1 NLRC5 NLRP3 NMI NOCT NOPCHAP1 NOS1 NOSIP NOTCH3 NSG1 NSMF NT5C3A NT5DC3 NTM NUMBL OAS1 OAS2 OAS3 OASL OBSCN ODC1 OGFR OLFML2A OSBPL6 OVOL2 P4HA1 PACSIN3 PADI3 PAIP2B PAK3 PARP10 PARP12 PARP14 PARP4 PARP9 PATL2 PAX8 PCBP4 PCDH1 PCK2 PCNX2 PCSK9 PCYT1B PCYT2 PDCD1LG2 PDLIM4 PDLIM7 PDZD2 PDZK1IP1 PEAR1 PELI2 PER3 PFKFB2 PGBD5 PGF PHACTR1 PHF10 PHF11 PHF7 PHGDH PHKA2 PHTF2 PIGR PIK3C2B PIM3 PITPNM3 PKD1 PKP1 PLAAT4 PLAUR PLEKHA4 PLEKHG7 PLOD2 PLPP2 PLSCR1 PLSCR4 PML PNPT1 POLR2K POSTN PPFIA4 PPIC PPIF PPM1F PPP1R3B PRAC2 PRELID2 PRKAG2 PRKAR2A PROS1 PROSER2 PRR11 PRR13 PRSS22 PRSS23 PRSS54 PRXL2A PSAT1 PSMA3 PSMA6 PSMB10 PSMB8 PSMB9 PSME1 PSME2 PSORS1C1 PTAFR PTGES PTN PTPN21 PTPRJ PTPRM PTPRN2 PTPRS PTPRZ1 PTTG1IP PYCR1 PYGB PYGL PYGO1 RAB11FIP4 RAB19 RAB20 RAB5IF RABL2B RACK1 RADX RAP1GAP2 RAPGEFL1 RASGRF2 RASGRP3 RASSF10 RBM43 RBM47 RBX1 RCAN1 RCSD1 RFLNB RFX2 RGS17 RHOB RHOF RHPN1 RHPN2 RIGI RIMS2 RIOX2 RNASEL RNASET2 RND3 RNF122 RNF125 RNF128 RNF213 RNF31 RNF44 RP1L1 RSAD2 RTKN RTN4RL1 RTP4 RUNX3 RXFP1 S100A13 S1PR5 SAA1 SAA2 SAA2-SAA4 SALL1 SAMD9 SAMD9L SAMHD1 SARS1 SASH1 SAT1 SBNO2 SBSN SCARB2 SCD SCD5 SCG5 SCN9A SCNN1A SDF2 SDSL SECTM1 SEMA3A SEMA3B SEMA4D SEMA6A SEPTIN4 SEPTIN5 SERPINB1 SERPINB13 SERPINB3 SERPINB9 SERPINE2 SERPING1 SFTA2 SGK1 SGPP2 SH3PXD2A SH3RF3 SHC4 SHFL SHISA2 SHISA5 SHMT2 SIK1 SIPA1L1 SIRPB2 SIX1 SLC12A7 SLC15A1 SLC15A3 SLC16A2 SLC16A3 SLC18B1 SLC1A4 SLC1A5 SLC25A28 SLC27A3 SLC29A4 SLC2A12 SLC2A5 SLC37A1 SLC39A8 SLC41A2 SLC6A15 SLC7A1 SLC7A11 SLC7A2 SLC7A8 SLFN12 SLPI SMIM24 SMOC1 SNRPA SNTA1 SNX29 SNX30 SOBP SOCS3 SOWAHB SP100 SP110 SP140 SP140L SPA17 SPAG4 SPARC SPATS2L SPEG SPHK1 SPIRE1 SPMIP2 SPOCD1 SPON2 SPRR1A SPSB1 SPTBN2 SQOR SRGN ST14 ST3GAL1 ST3GAL6 STAC STARD3NL STARD5 STAT1 STAT2 STAT5A STC1 STING1 STOM STOML1 STRA8 STS STXBP1 STYK1 SULT1E1 SUSD3 SUSD6 SYT15 TACSTD2 TAF13 TAP1 TAP2 TAPBP TAPBPL TCIRG1 TCN2 TDRD7 TDRKH TENM2 TENM3 TENT5A TFPI2 TGFA THBD THBS2 THEMIS2 THSD1 THSD4 TIMP2 TIMP3 TINAGL1 TLDC2 TLE3 TLR2 TLR3 TLR4 TMEM169 TMEM171 TMEM181 TMEM229B TMEM59 TMEM62 TMEM63C TMEM79 TMEM91 TMPRSS2 TMPRSS4 TMTC1 TNF TNFAIP2 TNFAIP3 TNFRSF14 TNFRSF21 TNFRSF6B TNFSF10 TNFSF13 TNIP1 TNRC6C TP53INP2 TPST1 TRAF4 TRANK1 TREM1 TREX1 TRIB2 TRIM14 TRIM21 TRIM22 TRIM29 TRIM5 TRIM69 TRPV2 TSC22D3 TSPAN1 TSPAN3 TTPAL TULP3 TYMP UBA7 UBE2F UBE2L6 ULBP2 UNC93B1 USP18 USP43 VAMP8 VIPR1 VLDLR VMP1 VNN1 VPS26B VTCN1 WASF3 WDR31 WDR86 WFDC2 WFS1 WNK1 WNT10A XAF1 XPOT XYLB XYLT1 YARS1 ZBP1 ZC3H12A ZC3HAV1 ZCCHC14 ZDHHC14 ZFP69B ZNF107 ZNF114 ZNF135 ZNF219 ZNF275 ZNF385D ZNFX1 ZNRF2 ZPLD1 ZSWIM4
